Paper: PMC10333346
Source: Rummagene, which extracts columns of genes from supplementary tables. Genes are given as human symbols even where the study used another organism, and not in the table's order.

Column: 42003_2023_5079_MOESM4_ESM.xlsx-Supplementary_Data_1-Unnamed_3; 42003_2023_5079_MOESM4_ESM.xlsx-Supplementary_Data_6-Unnamed_2; 42003_2023_5079_MOESM4_ESM.xlsx-Supplementary_Data_7-Unnamed_2; 42003_2023_Article_5079.pdf-0-Gene
Caption: We performed a meta-analysis of GWAS on 40,694 cases diagnosed with urticaria (ICD-**1**)  Supplementary Data 1-16
Genes (9): C4A CBLB FCER1A GCSAML NFKB1 STAT6 TBL1XR1 TPSD1 ZFPM1

Column: 42003_2023_5079_MOESM4_ESM.xlsx-Supplementary_Data_8-Unnamed_4
Caption: We performed a meta-analysis of GWAS on 40,694 cases diagnosed with urticaria (ICD-**1**)  Supplementary Data 1-16
Genes (11): C2 CBLB FCER1A GCSAML NELFE NFKB1 SKIC2 STAT6 TBL1XR1 WHR1 ZFPM1

Column: 42003_2023_5079_MOESM4_ESM.xlsx-Supplementary_Data_11-Unnamed_1
Caption: We performed a meta-analysis of GWAS on 40,694 cases diagnosed with urticaria (ICD-**1**)  Supplementary Data 1-16
Genes (7): C4A FCER1A GCSAML NFKB1 STAT6 TPSD1 ZFPM1

Column: 42003_2023_5079_MOESM4_ESM.xlsx-Supplementary_Data_11-Unnamed_7
Caption: We performed a meta-analysis of GWAS on 40,694 cases diagnosed with urticaria (ICD-**1**)  Supplementary Data 1-16
Genes (16): CA3 CNN1 IL33R IL5RA KIT KLKB1 LILRA4 NFKB1 NPY RRM1 SELP SIGLEC6 SKAP1 TPSAB1 TPSB2 ZNRD2

Column: 42003_2023_5079_MOESM4_ESM.xlsx-Supplementary_Data_12-Unnamed_1
Caption: We performed a meta-analysis of GWAS on 40,694 cases diagnosed with urticaria (ICD-**1**)  Supplementary Data 1-16
Genes (5): C4A CBLB FCER1A NFKB1 TPSD1

Column: 42003_2023_5079_MOESM4_ESM.xlsx-Supplementary_Data_12-Unnamed_7
Caption: We performed a meta-analysis of GWAS on 40,694 cases diagnosed with urticaria (ICD-**1**)  Supplementary Data 1-16
Genes (11): ABHD16A CBLB COL9A2 EHMT2 FCER1A MSH5 NFKB1 SKIC2 TPSB2 TPSD1 VWA7

Column: 42003_2023_5079_MOESM4_ESM.xlsx-Supplementary_Data_14-Unnamed_5
Caption: We performed a meta-analysis of GWAS on 40,694 cases diagnosed with urticaria (ICD-**1**)  Supplementary Data 1-16
Genes (5): GCSAML NFKB1 SKIC2 STAT6 TBL1XR1
